Paper: PMC10806268 (part 61 of 167)
Source: Rummagene, which extracts columns of genes from supplementary tables. Genes are given as human symbols even where the study used another organism, and not in the table's order.

Column: mmc5.xlsx-h_all_v2022_1_Hs_symbols-Unnamed_165
Genes (1171): AAAS, AANAT, AASDHPPT, ABCA2, ABCC12, ABCD1, ABL1, ACAT1, ACOX2, ACSL1, ACVR1, ACVR2A, ADAM15, ADAM17, ADAM2, ADAM9, ADAMTS1, ADD2, ADGRV1, ADM, ADORA1, ADRA2A, ADRB2, ADSS1, AEBP2, AFP, AGER, AGL, AGO3, AGPAT3, AGT, AHCYL2, AIF1, AIG1, AJUBA, AKAP6, AKR7A2, AKT1, ALDH3B1, ALKAL2, ALOX15B, ALOX5AP, ALOXE3, AMBRA1, AMIGO2, ANAPC2, ANG, ANKRD13B, ANO5, ANOS1, ANTXRL, ANXA1, AOX1, AP3B2, AP4M1, APBA1, APC, APLNR, APOBEC3H, APOC2, APP, APPL2, AQP6, AQP8, ARHGAP5, ARHGEF10L, ARHGEF2, ARHGEF5, ARHGEF7, ARK2C, ARL2, ARX, ASAH1, ASF1A, ATAD5, ATF2, ATM, ATP13A5, ATP1A1, ATP2A2, ATP2B1, ATP2B4, ATP5F1E, ATP5MC3, ATP5PO, ATP6V0A2, ATP7A, ATP7B, ATP8B2, AVPR1A, AVPR1B, AVPR2, AWAT1, AXL, AZGP1, B3GAT1, BAD, BAG2, BAIAP3, BAK1, BATF2, BCAP29, BCL2, BFSP1, BICDL1, BID, BMP2, BMP4, BMP5, BMP8A, BMPR1A, BMPR2, BNIP3, BNIP3L, BOD1L1, BRD7, BTK, C1orf146, C3, C9orf72, CACNA1C, CACNB4, CADM1, CALM3, CAMK2D, CANT1, CAPN9, CAPRIN2, CARMIL2, CASC3, CASP2, CASP6, CASQ1, CAV1, CAV3, CBLC, CBS, CBX8, CBY1, CCDC181, CCL13, CCL19, CCL21, CCL28, CCL3, CCL3L1, CCL7, CCN2, CCNB1, CCNG2, CCNK, CCR4, CCR7, CD109, CD1E, CD209, CD27, CD36, CD3G, CD40LG, CD74, CD84, CDA, CDC16, CDC42EP4, CDK1, CDK18, CDK20, CDK5R2, CDKL5, CEACAM6, CEP104, CFAP157, CFAP206, CFAP97D1, CHMP1A, CHMP2A, CHMP2B, CHMP3, CHMP5, CHPF, CHST11, CHST14, CHST5, CITED1, CKAP5, CKLF, CKS1B, CLASP2, CLC, CLEC1A, CLIC2, CLIP1, CLN8, CLTA, CLTRN, CNTF, CNTNAP2, COCH, COL1A1, COL1A2, COL22A1, COL2A1, COL4A3, COPS7A, COQ3, CORO1C, COX15, COX16, COXFA4, CPAP, CPE, CPNE9, CPTP, CRBN, CREB1, CREBBP, CRHBP, CRKL, CRMP1, CRTC1, CSF1R, CSF3, CSN2, CSNK1E, CSRP2, CST4, CST6, CST9, CTSC, CTSG, CWC15, CX3CR1, CXCL11, CXCL12, CXCL13, CXCR1, CXCR5, CYBA, CYC1, CYFIP1, CYP19A1, CYP24A1, CYP2A13, CYP2A6, CYP2W1, CYTH1, DAPK3, DAW1, DAXX, DCHS1, DCN, DCP2, DCPS, DCST1, DDC, DDX42, DEFB1, DEFB118, DFFA, DFFB, DGAT2, DHFR, DHX36, DIAPH3, DICER1, DIS3L2, DISC1, DKK2, DLG1, DLG4, DLST, DLX2, DMAC2, DMGDH, DNA2, DNAI3, DNAJC10, DNAJC19, DNASE2, DNM2, DNMT3L, DPM3, DPP4, DPYD, DPYSL3, DRD1, DRD2, DRD3, DROSHA, DSCAM, DTX3L, DUSP26, DYNC1LI1, DYNLL1, DZIP1, E2F1, E2F2, EARS2, ECHDC2, ECM1, ECT2, EDN3, EDNRB, EFNA1, EFNA5, EGF, EGFR, EGLN3, EIF2AK2, EIF2B5, EIF2S1, EIF3F, ELAVL1, EMC3, EML2, EMX2, ENDOG, ENG, ENPEP, ENPP3, EOMES, EPC1, EPHA2, EPHB2, EPHB3, EPS8, EPX, ERCC2, ERCC6, ERCC8, EWSR1, EXOC1, EXOC7, EXOSC1, EXOSC8, EXPH5, EYA1, EYA2, EZR, F11, F2R, F2RL1, F8, FABP2, FABP3, FADD, FARS2, FASTK, FAT1, FBH1, FBLN7, FBXL22, FBXO15, FBXO27, FBXO4, FBXO7, FBXW11, FEZF2, FGF1, FGF16, FGF21, FGF23, FGFR1, FGFR2, FILIP1, FLII, FLNA, FMN1, FOXA2, FOXN4, FOXO3, FOXP3, FRAT2, FRMD7, FSCN1, FUT1, FXYD2, FYN, FZD6, FZD9, G3BP1, GABPA, GABRA1, GABRA6, GABRR2, GALNT13, GALNT16, GAPDH, GART, GAS6, GBP1, GBX2, GCK, GCLC, GDF3, GDI1, GFER, GFRA2, GHRH, GHRL, GINS1, GIP, GJA1, GLE1, GLIS1, GLP2R, GLYATL2, GMFG, GMIP, GNAI2, GNAI3, GNG7, GOPC, GOT2, GP5, GPC3, GPC6, GPD2, GPLD1, GPR174, GPR87, GRB2, GRIA1, GRID1, GRIK3, GRIP2, GRM1, GRM3, GRP, GRPR, GRXCR2, GSTA5, GTPBP4, GUCA1C, GYG1, H1-0, H1-3, H2AC13, H2AJ, H2BC12, H2BC21, H2BC7, H3-4, H3C13, H3C6, H4C13, H4C4, H4C6, HAVCR2, HCAR2, HDAC2, HDAC3, HECTD1, HEG1, HERC5, HES1, HEY2, HEYL, HFE, HGF, HHAT, HHATL, HHEX, HIF1A, HLA-C, HLA-DOA, HLA-DPA1, HLA-DPB1, HLA-DRB5, HLA-G, HMGB1, HMGB3, HNF1B, HNRNPD, HNRNPU, HOXA1, HOXB4, HOXB5, HPX, HRC, HRG, HSD17B6, HSP90AA1, HSPA1B, HSPA8, HTR2B, HTRA2, HYAL2, IDH3G, IER3, IFNA2, IFNA21, IFNA5, IFNB1, IFNGR2, IGFBP5, IGFN1, IHH, IL12A, IL16, IL18R1, IL1A, IL1R2, IL2, IL20, IL31RA, IL34, IMPA1, INCENP, INHBA, INHBB, INO80C, INPP5K, INSR, IQCF1, IRF4, IRF7, IRS1, ISCA1, ISG20, ITGA4, ITGA5, ITGA8, ITGAV, ITGB1BP1, ITGB5, ITGB8, ITIH3, ITSN1, JAK2, JPH3, JUN, JUNB, KBTBD6, KCNA10, KCNC4, KCNH2, KCNH4, KCNJ14, KCNJ8, KCNK2, KCNK3, KCNRG, KDM1A, KDM4A, KIDINS220, KIF20B, KIF23, KIF4A, KIRREL3, KIT, KLF10, KLF15, KLHL12, KLHL13, KLRB1, KMT2D, KPNA2, KRAS, KRIT1, KRT12, KRT81, LACC1, LAPTM4B, LCMT1, LCOR, LEF1, LEP, LETMD1, LGALS9, LHCGR, LIMCH1, LIMK1, LIPA, LIPG, LMNA, LMOD2, LMTK2, LOXL1, LOXL2, LPAR1, LPGAT1, LRP2, LRP4, LRPAP1, LRRC4B, LRRC7, LSM3, LTBP4, LY96, LYN, LYPLAL1, LYST, LZTS3, MACF1, MACROH2A1, MAG, MAOB, MAP1LC3B2, MAP2K4, MAP3K8, MAPK3, MAPK8, MAPT, MAT2A, MAZ, MCM4, MCOLN1, MCOLN3, MDFIC, MDK, MDM2, MDM4, MEAF6, MECP2, MED12, MED8, MEN1, MESD, MET, METRNL, MEX3C, MFSD12, MFSD2A, MFSD8, MGAT5B, MICALL2, MLST8, MLXIPL, MMGT1, MMP9, MOB3A, MPL, MPO, MROH2B, MRPL34, MRPS2, MRPS30, MT-CYB, MT-ND3, MTCL3, MTMR12, MTMR3, MTMR6, MTPN, MTRR, MTSS1, MTURN, MYB, MYBPC3, MYC, MYH6, MYLK2, MYLK3, MYO16, NAGPA, NANOS1, NAPEPLD, NBN, NCAPG2, NCKAP1L, NCOA3, NCOA7, NDEL1, NDST1, NDST2, NDUFA11, NDUFA5, NDUFB7, NDUFS6, NECAB2, NECTIN1, NEIL2, NEU4, NEURL1, NF2, NFATC4, NFE2, NFKBIB, NGF, NGFR, NHERF1, NHLH2, NHLRC3, NIPA1, NIPBL, NKD2, NKX6-1, NLRC3, NLRP1, NME8, NOG, NONO, NOP56, NOTCH1, NPC1, NPTX2, NR2F2, NR3C1, NR4A3, NRP1, NSD2, NSL1, NTF3, NUGGC, NUMA1, NUP107, NUP153, NUP85, NUP93, OBSL1, OCA2, ODAPH, ODF2, OGG1, OPRD1, OPRL1, OR10G2, OR10H4, OR10Q1, OR2L2, OR2M3, OR2V1, OR8G1, OR8K5, ORAI1, OSGIN1, OSM, OTUB1, OTUB2, OVOL2, P2RX1, P2RX2, P4HA1, PAFAH1B1, PAGR1, PATZ1, PCDHB13, PCDHGA12, PCID2, PCK2, PCNA, PDCD4, PDCD5, PDE2A, PDE3A, PDE6A, PDE8B, PDGFRB, PDHA1, PDIA2, PDP2, PDYN, PELI1, PER2, PFKFB2, PFKL, PFN3, PHB2, PHC1, PHLPP1, PIK3CA, PIK3CB, PIK3R1, PIK3R2, PINK1, PINX1, PIP4K2B, PIP4P2, PKD1, PKD1L1, PLA2G4A, PLA2G4F, PLAA, PLCB1, PLCE1, PLCL2, PLIN3, PLIN5, PLK3, PLS1, PLXNA2, PMP22, PNRC2, POLI, POLR1F, POU3F4, POU4F2, PPARD, PPARG, PPARGC1B, PPIA, PPIG, PPM1F, PPP1R3B, PPP3CB, PPY, PRDM15, PRDM16, PRDX1, PRG3, PRIM1, PRKAB2, PRKACA, PRKACB, PRKAR1A, PRKAR2B, PRKCD, PRKCH, PRKG1, PRKN, PRLHR, PROM2, PRPF6, PRPF8, PRR7, PRRC1, PRSS38, PSAPL1, PSG9, PSIP1, PSMB11, PSMD4, PSMD8, PSRC1, PSTK, PTEN, PTGER1, PTGER2, PTH, PTK2B, PTPN1, PTPN11, PTPN22, PTPN3, PTPN6, PTPRO, PTRHD1, PYCARD, PYDC2, PZP, RAB1B, RAB3C, RAB6B, RABGAP1, RAD51, RAD9B, RAF1, RAG1, RALGAPB, RAP1A, RAPH1, RARA, RARB, RASGEF1B, RASGRP3, RASSF5, RB1, RBL1, RBMXL1, RBP1, RBP4, RC3H1, RD3, REG1B, RELB, REST, RETN, RGCC, RGN, RGR, RGS19, RGS2, RGS4, RHBDF2, RHOA, RHOD, RHOJ, RICTOR, RIGI, RIMS1, RIMS2, RIPK2, RIPOR1, RNASEK, RNASEL, RNF167, RNF19B, RORA, RPGRIP1L, RPL14, RPP38, RPS15, RPS20, RPS23, RPS27, RPS27A, RPS6KA2, RPS6KB1, RPS9, RPUSD2, RPUSD4, RRAS2, RREB1, RUNX1, RUNX2, S1PR1, SAMD8, SAR1B, SBF2, SBNO2, SCARA5, SCLT1, SCLY, SCN2A, SCN5A, SCX, SDCBP, SEC14L2, SEC16A, SEC61G, SELP, SEMA3D, SEMA6A, SEPTIN2, SERINC5, SERPINA9, SERPINB9, SERPINC1, SETDB1, SEZ6L2, SFRP1, SFTA2, SFTPC, SFTPD, SGIP1, SGMS2, SH2D1B, SHH, SIGLEC10, SIK1, SIPA1L2, SIRT1, SIRT2, SIRT3, SIRT6, SKA2, SKP2, SLAMF6, SLC12A6, SLC13A5, SLC15A4, SLC18A2, SLC18A3, SLC19A1, SLC22A12, SLC24A5, SLC25A32, SLC31A1, SLC38A1, SLC39A3, SLC44A2, SLC4A10, SLC52A1, SLC6A11, SLC6A13, SLC6A15, SLC6A9, SLC8A1, SLC8B1, SLC9A1, SLF2, SLIRP, SLIT2, SLIT3, SMAD2, SMARCA4, SMARCA5, SMARCD1, SMN1, SMPD4, SMURF2, SNX24, SNX33, SOD2, SORBS3, SOX6, SP100, SPC25, SPDYE21, SPEF2, SPG11, SPHK2, SPRED2, SQSTM1, SRC, SRD5A1, SRF, SRPK3, SRPX2, SRSF9, ST3GAL4, STAC2, STAT1, STAT2, STAT6, STK11, STOML2, STS, STX19, SUGP1, SUMO1, SUMO4, SUPT6H, SYAP1, SYK, SYN1, SYT5, TACSTD2, TAF1, TAF4, TAOK1, TAOK2, TBC1D28, TBX20, TBXA2R, TCF23, TDG, TDP1, TECR, TENM4, TENT4A, TENT4B, TERF1, TERF2, TFPI, TFRC, TGDS, TGFB1I1, TGFBI, TGFBR2, TGM2, THEM5, THOC5, THOC7, THRA, THSD4, TIAM2, TIMM23, TIMP4, TIPIN, TIRAP, TJP1, TKFC, TLN1, TLR5, TLR9, TLX1, TMC1, TMC8, TMEM109, TMF1, TNF, TNFSF13, TNNI3, TNNI3K, TOGARAM2, TOMM20, TOMM40L, TP53, TP63, TPGS1, TPM1, TPSB2, TPST1, TRAF5, TRAPPC10, TRAPPC2L, TRIM11, TRIM24, TRIM32, TRIM46, TRIM54, TRIML2, TRMT2B, TRPV1, TRPV3, TRPV6, TSG101, TTI1, TTL, TUB, TUBAL3, TUBB, TUBB4A, TUBG1, TXNDC5, TXNRD3, TYMS, TYROBP, UBA3, UBE2B, UBE2D1, UBE2V1, UBE2V2, UGT1A5, UIMC1, UNC119, UNC13D, UPP1, USP10, USP17L2, USP21, USP30, UTS2B, VAMP2, VAMP8, VAPA, VASP, VAV2, VCL, VCP, VCX, VDAC2, VEGFA, VEGFB, VEGFC, VKORC1, VMP1, VNN2, VPS33B, VPS4A, VPS4B, VPS54, VSIR, VWC2, WAPL, WBP2NL, WDPCP, WDR12, WDR77, WFIKKN2, WNK1, WNT10B, WNT3A, WNT4, WNT9A, XCL1, XPNPEP3, XRCC5, XRCC6, YBX1, YES1, YJU2B, ZBTB46, ZC3H14, ZCWPW1, ZDHHC17, ZEB1, ZFAND1, ZFP36L1, ZNF513, ZNF526, ZNF572, ZNF738, ZNF804A, ZSCAN29, ZSWIM6, ZW10, ZYX

Column: mmc5.xlsx-h_all_v2022_1_Hs_symbols-Unnamed_166
Genes (1163): ABCC2, ABCG1, ABCG2, ACE, ACOX3, ACOXL, ACR, ACSL1, ACSL3, ACSL4, ACSM5, ACTL6A, ACTN4, ADAM15, ADAMTS16, ADCY8, ADD3, ADGRB1, ADGRF5, ADGRL3, ADGRV1, ADIPOQ, ADIPOR1, ADIPOR2, ADORA1, ADORA2A, ADRA1D, ADRA2B, ADRA2C, ADRB3, AGER, AGO1, AGO2, AGO4, AGPAT4, AGT, AHI1, AHSG, AK5, AKT1, AKT2, AKT3, ALDH1A3, ALKBH7, ALMS1, ALOX12B, ALX3, AMN1, ANAPC1, ANAPC11, ANAPC5, ANGPTL3, ANGPTL8, ANKK1, ANO1, ANO6, ANXA2, AP1S1, APBA2, APLF, APOBEC3F, APOE, ARFIP1, ARG1, ARHGAP20, ARHGAP35, ARHGAP44, ARHGDIB, ARHGEF5, ARID4A, ARNT, ARPC5L, ARPIN, ARSD, ARX, ASB16, ASB2, ASB3, ASCL4, ASTN1, ATF6B, ATG14, ATG4C, ATP10D, ATP11A, ATP1A1, ATP1A2, ATP1B1, ATP1B2, ATP2A1, ATP2B1, ATP2B2, ATP5F1A, ATP5F1D, ATP6AP1, ATP6V0D2, ATP6V0E1, AURKB, AVEN, AVPR1B, AXL, AZU1, B3GAT3, B4GALNT2, BABAM1, BAIAP3, BANK1, BAX, BBOX1, BBS10, BBS5, BCL10, BCL2, BCL6, BCLAF1, BDKRB1, BHMT, BICD2, BIN2, BIRC2, BLOC1S2, BMP4, BMP5, BMP6, BMPR1B, BOC, BORCS8, BRCA1, BRCC3, BRD4, BRD7, BRINP1, BRSK2, BUB3, CA1, CA8, CACNA1C, CACNA1I, CACNA1S, CACNA2D1, CADM1, CADM4, CAMK1, CAMK2D, CAMSAP1, CAMSAP3, CAPN10, CAPN3, CARD18, CARD8, CARM1, CASK, CATSPER3, CATSPERG, CAV1, CBS, CBX5, CBX6, CCAR2, CCDC66, CCL14, CCL19, CCL21, CCL22, CCL24, CCL4, CCL8, CCNB1, CCND1, CCNE1, CCNF, CCNI2, CCNYL1, CD109, CD247, CD28, CD38, CD3G, CD40, CD70, CD84, CDC20, CDC26, CDC42, CDC6, CDK1, CDK5R2, CDK5RAP3, CDY1, CEMIP2, CENPH, CENPU, CEP104, CERCAM, CFAP276, CFAP43, CFAP47, CFLAR, CGAS, CHD5, CHD7, CHMP2A, CHMP4A, CHMP4C, CHMP5, CHODL, CHP1, CHRD, CHST6, CHUK, CLCF1, CLDN19, CLK1, CLPSL2, CLPTM1L, CLRN2, CLSTN3, CLTB, CLTCL1, CLU, CNNM2, CNP, CNR1, CNTF, CNTN1, CNTRL, COCH, COG6, COL12A1, COL23A1, COL2A1, COL4A4, COMT, COX4I1, COX6B2, CPOX, CPT1B, CRADD, CRH, CRHR1, CRIPT, CRK, CRP, CRTAC1, CRY1, CSF2, CSH1, CSNK2B, CSTA, CTSG, CX3CR1, CXCL10, CXCL12, CXCL5, CXCR3, CYB5B, CYBB, CYP26A1, CYP26C1, CYP2A7, CYP2B6, CYP4A22, DAB2IP, DAG1, DAPK1, DCAF1, DCD, DCN, DCP1A, DCP1B, DCUN1D2, DDIT4, DDOST, DDX1, DDX23, DDX3X, DEFB106B, DERL1, DFFB, DGKI, DHX36, DHX58, DIAPH1, DIS3L2, DLG4, DMGDH, DMRT1, DNAAF8, DNAH2, DNAJC3, DNASE1, DNM2, DNMT1, DOCK2, DPYD, DPYSL3, DRAM2, DRD3, DRD4, DRD5, DSP, DUSP22, DUSP3, DYNC1H1, DZIP1L, E2F6, E4F1, ECE1, ECT2, EDN1, EDNRA, EEFSEC, EFNA5, EFNB2, EGF, EGR1, EGR3, EIF3H, EIF3K, EIF4A3, EIF4E, EIF6, ELAC2, ELANE, ELMOD2, ELOVL5, ELP1, ELP5, EMD, EMILIN2, EN1, ENGASE, ENTPD7, EP300, EPB41L5, EPCAM, EPGN, EPHA2, EPHB4, EPRS1, EREG, ETV1, EXOSC3, EYA1, EYA2, EYA3, F12, F3, FABP3, FADD, FAM13B, FAM3A, FASLG, FBLN1, FBN3, FBXL13, FBXL7, FBXO44, FBXO5, FBXO7, FBXO8, FEM1A, FER, FERMT1, FEV, FGD3, FGD4, FGF2, FGF23, FGFR2, FGG, FGR, FKBP4, FLCN, FLNA, FLOT2, FLT1, FOXF1, FOXJ1, FOXP3, FRS3, FSCN2, FUT2, FYN, FZD6, GAB1, GABARAP, GABRA2, GABRB1, GAK, GAL3ST1, GALNT14, GALNT9, GALNTL5, GAS6, GATA1, GBA1, GCGR, GCLM, GCN1, GDI1, GDNF, GEMIN4, GFI1, GFRA3, GHRHR, GHRL, GIPR, GLE1, GLRB, GNAQ, GNG8, GOLGA5, GOLGA8H, GP9, GPAM, GPD1, GPER1, GPLD1, GPR37, GPSM1, GRID2, GRIK4, GRIN1, GRM4, GRN, GSK3A, GSK3B, GSTO1, H1-4, H1-5, H2AC11, H2BC10, H2BC13, H2BC17, H2BC7, H3C11, H4C14, H4C15, H4C9, HAAO, HAPLN2, HCRT, HDAC1, HDAC3, HECTD1, HECW2, HEG1, HELQ, HHIP, HIF1A, HIP1, HIPK4, HK1, HLA-A, HLA-B, HLA-DOB, HLA-DPA1, HLA-DPB1, HLA-DQA1, HLA-DQB1, HLX, HMCES, HMGA2, HMOX1, HMOX2, HNF4A, HNRNPA0, HNRNPK, HOOK1, HOXA13, HOXB5, HOXB6, HRAS, HRH4, HRNR, HSD11B1, HSD17B6, HSP90AA1, HSP90AB1, HSPA2, HSPA4L, HSPA8, HSPB1, HSPB6, HSPD1, HTR1B, HTRA4, HVCN1, HYAL1, IAPP, IDI1, IFIT1, IFNA4, IFNA6, IFNB1, IFNG, IFNK, IFNW1, IFT52, IFT54, IHH, IKBKE, IKBKG, IL12B, IL18, IL1B, IL1R1, IL22RA2, IL23R, IL2RA, IL2RG, IL34, IL36B, IL4, IL6, IMMP1L, IMP3, IMPA2, ING5, INPP5D, INS, INTS6, IRAK2, IRF7, IRGM, IST1, ITGA2, ITGA4, ITGA5, ITGB1, ITGB1BP1, ITGB2, ITGB3, ITGB6, ITIH4, ITM2C, JAG2, JAK2, JUP, KAT2A, KAT2B, KCNB1, KCND1, KCNG2, KCNH3, KCNJ9, KCNK4, KCNK9, KCNMA1, KCTD16, KCTD8, KDM4B, KDM4D, KDR, KEAP1, KHDC1, KIF16B, KIF20B, KIF3B, KIF7, KIR2DL4, KIR3DL2, KIRREL1, KLC2, KLF10, KLF13, KLF6, KLHDC3, KLHL42, KLK8, KLRC1, KLRF1, KMT2E, KMT5C, KREMEN1, KRT14, KRTAP12-3, KSR1, LAMTOR2, LARGE1, LAT, LEAP2, LEO1, LEP, LGALS3, LHB, LHX4, LHX9, LIF, LIMK1, LIMK2, LIPC, LIPT2, LMNA, LMNB1, LMOD1, LPAR1, LPAR3, LPL, LRP1, LRP8, LRRC38, LRRC8D, LTA, LTB, M1AP, MAD2L1, MAG, MAGI3, MAL, MAN2A1, MAP3K8, MAP4K4, MAPK1, MAPK11, MAPK8, MAPK8IP3, MAPT, MARCO, MARS1, MARS2, MAS1, MATR3, MAVS, MCL1, MCM2, MECP2, MEGF10, MEN1, MESP1, METTL1, MFHAS1, MFSD2A, MGAT3, MIB1, MICAL1, MIDN, MKKS, MLYCD, MMRN2, MMS19, MOAP1, MPC2, MPDZ, MPV17, MRAS, MRM2, MRPL32, MRPL35, MRPL37, MRPL52, MRPS27, MSH6, MSMP, MSN, MSR1, MT-ND1, MT-ND4, MT3, MTA3, MTMR7, MTMR8, MTOR, MTSS1, MUC13, MYF5, MYH14, MYH9, MYLK4, MYO10, MYOD1, NAA80, NACC2, NAIF1, NAP1L5, NAPEPLD, NAV1, NBAS, NCEH1, NCOR2, NDST1, NDUFA6, NDUFS6, NDUFS8, NEDD9, NEFM, NELFA, NEXN, NFATC1, NFRKB, NGEF, NHERF1, NHLRC4, NIPA1, NKX3-1, NKX6-1, NLE1, NNT, NOD2, NOTCH1, NPAP1, NPAS2, NPHP3, NPLOC4, NPNT, NPPC, NPSR1, NPW, NR2E1, NRG1, NRGN, NRP1, NRP2, NRXN1, NT5C3A, NTN1, NTN5, NTNG2, NTRK2, NUDT7, NUF2, NUP133, NUP58, NUP62, NUP98, OAT, OGT, OPN3, OPRK1, OPRM1, OR10H2, OR10H3, OR2A4, OR2K2, OR2T1, OR2T12, OR6B3, OR7G1, ORMDL1, OSBPL2, OSTN, OTOP1, OXT, P2RX7, P4HA2, PACRG, PAEP, PAK1, PAK1IP1, PAK2, PAK3, PARK7, PAWR, PC, PCDH17, PCDHB12, PCNT, PCSK6, PDE6C, PDHA2, PDZRN3, PEAR1, PENK, PER2, PF4, PF4V1, PFAS, PFKFB1, PFKFB3, PFKM, PFN3, PHLDB2, PIAS4, PIGS, PIK3CD, PIK3R2, PIK3R3, PIK3R6, PINX1, PIP4K2A, PIP4P1, PKD1, PLA2G6, PLAAT4, PLAG1, PLCZ1, PLD3, PLXNB1, PLXND1, PMF1, PNMT, PNPLA7, POFUT1, POLB, POLE3, POLR2D, PON1, PORCN, POU4F3, PPARA, PPARG, PPEF2, PPIB, PPP1R15A, PPP1R15B, PPP1R9B, PPP2R1B, PPP3CA, PPP4R2, PRC1, PRDM14, PRDX3, PRELP, PRIM2, PRIMPOL, PRKAA2, PRKAB1, PRKACA, PRKAG1, PRKAG2, PRKCD, PRKCE, PRKCG, PRKCI, PROK1, PRR5L, PRSS56, PSCA, PSG1, PSMB4, PSMC6, PTAFR, PTCH1, PTCHD1, PTDSS2, PTGER4, PTGES, PTGS2, PTHLH, PTK2B, PTMA, PTPN2, PTPN7, PTPRC, RAB11A, RAB11FIP1, RAB12, RAB18, RAB21, RAB2A, RAB39B, RAB8A, RAB8B, RAB9B, RAC1, RACK1, RALGAPA2, RAPGEF1, RARB, RARG, RARS2, RBBP4, RBL2, RBMXL2, RBPJ, RCHY1, RDH11, RFPL1, RGS16, RGS4, RHBDF2, RHOA, RHOB, RHOG, RHOQ, RIMS2, RIN1, RIOK2, RIOX2, RIPOR2, RNASET2, RNF112, RNF14, RNF187, RNF19A, RNF19B, RNLS, RORA, RPL41, RPS17, RPS19, RPS21, RPS24, RPS6KA6, RPS6KB2, RSU1, RTN2, RTN4R, RUBCNL, RUNX3, RYR1, SAP30, SCEL, SCG5, SCIMP, SCLY, SCN2B, SCN7A, SDC1, SDC2, SDR16C5, SEMA7A, SEPTIN2, SEPTIN7, SERPINB10, SERPING1, SET, SETD1A, SF3A2, SFRP1, SGPL1, SGSM1, SH2B1, SH3GL1, SH3RF2, SHANK2, SIDT2, SIGLEC15, SIK1, SIMC1, SIPA1L3, SIRT1, SIX4, SLC11A2, SLC16A11, SLC22A2, SLC24A2, SLC24A3, SLC25A12, SLC25A44, SLC25A5, SLC29A1, SLC29A3, SLC2A1, SLC2A8, SLC30A6, SLC30A8, SLC35D3, SLC38A6, SLC38A9, SLC39A10, SLC43A2, SLC45A3, SLC4A9, SLC6A12, SLC7A1, SLC7A3, SLC7A5, SLC8A3, SLC9A1, SLC9B2, SLCO3A1, SLIT2, SLITRK4, SLITRK5, SLITRK6, SLU7, SMAD3, SMARCB1, SMARCC1, SMARCD2, SMC5, SMG9, SMN2, SMO, SMTNL1, SMURF1, SNAP25, SNAPIN, SNCA, SND1, SNX1, SNX6, SOD1, SOD3, SORCS1, SORCS3, SORL1, SOS1, SOX13, SOX2, SOX8, SOX9, SPART, SPDYE5, SPHK1, SPI1, SPO11, SPRY1, SPRY4, SRD5A2, SRGAP2, ST6GAL2, ST6GALNAC4, ST8SIA2, STAM2, STAT3, STBD1, STEAP1, STK10, STK38, STOM, STOML2, STOX1, STX4, STXBP1, SUCLG2, SUMO1, SUPT6H, SYAP1, SYK, SYN2, SYNCRIP, SYNDIG1, SYNPO2L, SYNPR, SYP, TAB3, TACR2, TAF2, TAF5, TAL1, TAOK3, TAP2, TARS2, TASL, TBC1D30, TBC1D7, TBCD, TBK1, TCF12, TCF7, TCF7L1, TFRC, TGFBR2, TH, THAP7, THOC1, THOC7, THRB, TIAM1, TIE1, TIMELESS, TINAG, TIPE2, TLR3, TLR7, TLX2, TMBIM6, TMC2, TMC4, TMEFF2, TMEM108, TMEM131L, TMEM186, TMEM98, TNC, TNF, TNFRSF19, TNFRSF6B, TNIK, TOGARAM2, TOMM7, TOP2A, TP53BP1, TPBG, TPGS2, TPI1, TPM1, TPPP3, TPR, TRAF6, TREM2, TRIM11, TRIM4, TRIM67, TRPM3, TRPV2, TRPV4, TSC2, TSG101, TSPAN12, TSPAN14, TTBK2, TTC7A, TTLL4, TUB, TUBA3E, TUBB4A, TUBB4B, TUBB8B, TUBGCP2, TUT7, UBAP1, UBE2U, UBR5, UBXN10, UCN, UFM1, UGT1A9, ULK1, UNC13C, UNC50, UNC80, USP1, USP33, USP8, UVRAG, VAC14, VAMP2, VAMP3, VAMP8, VCP, VDAC2, VDAC3, VEGFC, VEGFD, VHL, VIP, VMP1, VNN1, VPS16, VPS36, VPS37A, VPS45, VTI1A, WDR11, WDR3, WNT1, WNT2B, WNT5A, WRAP53, WRN, WWC2, XRCC6, XRN2, YTHDF3, ZAN, ZC3H12A, ZCCHC3, ZDHHC17, ZDHHC2, ZFAND1, ZFP90, ZNF219, ZNF335, ZNF362, ZNF491, ZNF521, ZNF639, ZNF837, ZP4

Column: mmc5.xlsx-h_all_v2022_1_Hs_symbols-Unnamed_167
Genes (1169): AATF, ABAT, ABCA2, ABCA3, ABCB1, ABCC1, ABCC2, ABCD1, ABCF1, ABL2, ACADVL, ACAT2, ACD, ACER3, ACOT6, ACOT7, ACSL3, ACSL4, ACSM2A, ACSM3, ACTN2, ACTN3, ADAM19, ADCY3, ADGRE5, ADGRG1, ADNP, ADRA1A, ADRA2A, ADRB2, ADTRP, AGTPBP1, AHI1, AIPL1, AKAP5, AKR1B1, AKR1C3, AKT1, AKT1S1, ALDH7A1, ALDOA, ALOX15, ALOX15B, ALOXE3, AMACR, AMBP, AMER1, AMFR, ANAPC11, ANAPC7, ANKFN1, ANKRD1, ANKRD53, ANKRD54, ANO10, ANO9, ANOS1, ANXA3, AP1AR, AP3B1, AP3D1, AP5S1, APC, APH1B, APOA1, APOA4, APOC3, APOE, APP, AQP11, ARFGAP3, ARG2, ARHGAP45, ARHGEF12, ARHGEF2, ARHGEF6, ARHGEF7, ARID2, ARL6IP1, ARPIN, ARRB1, ASAP1, ASPH, ASXL1, ATAT1, ATF4, ATG14, ATG4D, ATP12A, ATP1A3, ATP1B4, ATP2B1, ATP2B2, ATP2B3, ATP5F1A, ATP5IF1, ATP5ME, ATP5PB, ATP6V0B, ATP6V1A, ATP6V1C2, ATP6V1G1, ATPSCKMT, ATXN3, ATXN3L, AURKAIP1, AURKB, AVPR1A, AXL, AZGP1, B2M, B4GALT1, B9D1, BAG3, BAK1, BANF1, BAP1, BBS1, BCL2, BCL2L13, BCL6, BCL6B, BCR, BEND3, BFSP1, BIN1, BIN3, BMP2, BMP4, BMP6, BMPR2, BOK, BORCS8, BRD7, BRSK2, BTBD2, BTK, C1orf35, C2CD5, C3, C9orf72, CA2, CAB39, CACNA1H, CACNB1, CALML6, CAMK2D, CAMKMT, CAPN3, CAPRIN1, CAPZA3, CAPZB, CASQ1, CAV1, CAV2, CAV3, CBFB, CBY1, CCBE1, CCDC61, CCDC88A, CCL11, CCL15, CCL21, CCL23, CCL25, CCL5, CCNA2, CCND1, CCNG1, CCNY, CCNYL1, CCR1, CCR2, CD14, CD2, CD33, CD48, CD55, CD58, CD74, CD83, CD9, CDC34, CDC37, CDC42, CDHR1, CDK1, CDK19, CDK5RAP3, CDK7, CDKL5, CDYL, CEACAM6, CELSR2, CELSR3, CENPN, CFAP157, CFAP52, CHD3, CHMP2A, CHMP2B, CHODL, CHPT1, CHRAC1, CHST11, CHST12, CHST13, CHST8, CHSY3, CKS2, CLASP2, CLCA1, CLCN1, CLDN1, CLDN19, CLDN4, CLDN5, CLEC14A, CLEC4C, CLIC4, CLK2, CLN3, CLN5, CLTC, CNR1, CNTF, CNTN1, CNTN6, CNTNAP2, CNTRL, COL13A1, COL1A1, COL25A1, COL3A1, COL4A5, COMMD1, COPS7B, COQ6, COX11, CPNE1, CPS1, CR1, CREB1, CRH, CRHBP, CRHR2, CRIPT, CRY2, CSF1, CSF3, CSF3R, CSH2, CSKMT, CSRNP1, CSTB, CTLA4, CTNNBIP1, CTSF, CTSH, CUX1, CWC27, CXCL16, CXCL3, CYBB, CYLC1, CYLD, CYP27A1, CYP2C19, CYP2C9, CYP3A7, CYP4F12, CYP4V2, CYRIB, CYS1, DAGLB, DBR1, DCAF12, DCP1A, DCTN2, DDC, DDRGK1, DEFB118, DHPS, DHRS3, DHRSX, DHX36, DHX9, DIMT1, DLG1, DMAP1, DMD, DMRTA2, DNAH14, DNAJB2, DNAJC15, DNAJC2, DNAJC5, DNASE1L1, DNM2, DOCK3, DOK6, DPY19L3, DPYS, DPYSL2, DPYSL3, DRAXIN, DRD1, DRD2, DRD5, DST, DUSP1, DVL1, DYNC1LI2, DYRK1A, DZIP1L, E2F3, E4F1, ECE1, EDA, EDN1, EDN3, EDNRB, EFHC2, EGFR, EGR2, EHHADH, EIF2AK3, EIF2B1, EIF2S2, EIF4E, EIF5AL1, EIF6, ELMOD2, EMCN, EME1, EML1, EN2, ENG, ENPP1, ENSA, EP300, EPAS1, EPGN, EPHA2, EPHB2, EPO, EPS8L2, ERBB2, ERGIC3, ERN1, ESR1, ESS2, EVC2, EVX1, EXOC3, EYA2, EYA3, EZR, FABP5, FAM110C, FAM168A, FAM171A1, FANCD2, FAP, FBN3, FBP1, FBXW7, FCER1G, FCHO1, FCRL3, FCSK, FERRY3, FGA, FGF14, FGF6, FGL1, FITM2, FLCN, FLRT3, FMN1, FNBP1L, FOLR1, FOXA1, FOXG1, FOXP1, FRZB, FSCN3, FTSJ1, FUT3, FZD4, G6PD, GABRA3, GABRD, GADD45A, GADD45G, GALNT12, GAPDH, GATA2, GATA3, GATA4, GATAD2A, GBA2, GCDH, GCK, GCNT1, GFRA3, GGNBP2, GGT6, GHRHR, GHSR, GIGYF2, GINS2, GIT1, GJA1, GK, GMPPA, GNA11, GNB1, GNB2, GNL3L, GPAM, GPC3, GPLD1, GPR15LG, GPR35, GPR50, GPR65, GPSM3, GPT, GPX1, GRID2, GRIK1, GRIK5, GRIN2A, GRIN3A, GRIP1, GRM5, GSTM5, GTF2A1, GTSE1, GYS1, H1-5, H2AC7, H2BC10, H2BC13, H2BK1, H3-3A, H3C1, H3C6, H4C1, H4C14, HAS2, HAS3, HCLS1, HEATR5A, HES1, HESX1, HIF1A, HIP1R, HK2, HLA-B, HLA-DPA1, HLA-DPB1, HLA-DQA1, HLA-DQA2, HLA-DRB1, HMGA1, HMGB1, HMOX1, HNF4A, HNRNPL, HOXA1, HOXA7, HOXB6, HOXB7, HPCA, HRH1, HSD17B10, HSF1, HSP90AB1, HSPB1, HTR1A, HTR2A, HTR3E, HTR7, HTRA2, HUS1B, ICAM1, IDH1, IDO1, IFFO1, IFITM1, IFNA1, IFNA5, IFNA7, IFNG, IFT81, IGSF9, IKBKB, IKBKG, IKZF3, IL10, IL18R1, IL1RAP, IL33, IL36R, IL37, IL4, IL6, IL6ST, INAVA, INPP1, INPPL1, INSIG2, IQCB1, IST1, ITCH, ITGAL, ITGAM, ITGB1, ITGB2, ITGB3, ITGB7, ITPK1, JAG1, JAM3, JAML, JDP2, JMY, JUN, JUP, KANK1, KARS1, KCNA5, KCNC1, KCND2, KCNJ10, KCNMB1, KCNN4, KDM2B, KIF13B, KIF14, KIF9, KIT, KLC3, KLF10, KLHL13, KLK6, KLRC2, KMT2B, KMT2C, KMT5A, KNTC1, KRIT1, KRT15, KRTAP10-2, LAPTM5, LARP7, LARS1, LATS1, LATS2, LCK, LCN2, LEPR, LGALS9, LILRA5, LIMD1, LINGO4, LIPE, LMNA, LMTK3, LOC100533997, LONP1, LOX, LRP1, LRRC40, LRRC55, LRRC8A, LRRK1, LTBP1, LTBP3, LTF, LYN, MAD1L1, MAFB, MAFG, MAP1B, MAP2K3, MAP2K6, MAPK7, MAPK8, MAPKAPK3, MAPRE1, MAPRE3, MARCHF2, MARK2, MASTL, MATN3, MBP, MCM3, MDH2, MDK, MDM2, MED25, MEF2A, MEN1, MET, METAP2, METTL1, MGARP, MGMT, MGST1, MGST2, MICALL2, MIDN, MIEF2, MKKS, MKRN1, MLF1, MOGAT3, MPO, MREG, MRPL11, MRPL51, MRPS18B, MRTFB, MRTO4, MSC, MSH6, MSRB1, MT-ND1, MT-ND2, MTG2, MTM1, MTMR4, MTMR9, MTNR1B, MTTP, MUC15, MUL1, MYF6, MYH14, MYH9, MYL11, MYO16, MYO1E, MYO3B, MYO9B, MYPN, MZT2A, NAPRT, NCBP2, NCS1, NDEL1, NDFIP1, NDRG4, NDUFA11, NDUFA7, NDUFAB1, NDUFB11, NDUFB8, NDUFV2, NECTIN3, NEFH, NEK10, NEK2, NF2, NFATC4, NFE2L2, NFS1, NIPBL, NKIRAS2, NKX2-1, NLRC4, NLRC5, NMNAT1, NNT, NOLC1, NOS1, NOTCH1, NOTCH2, NOTCH4, NOXRED1, NPB, NPBWR2, NPM1, NPPA, NPR2, NPY5R, NQO1, NR5A2, NRGN, NRP1, NRTN, NSG1, NTF4, NTRK3, NTSR1, NUCKS1, NUDT15, NUDT8, NUP107, NUP214, NUPR1, NXN, ODC1, OFD1, OIP5, OLIG1, OOEP, OPRL1, OR10A3, OR10H1, OR10H2, OR10K2, OR10T2, OR14C36, OR2A4, OR2J2, OR2Y1, OR51A7, OR7A17, ORMDL3, OSBP2, OSBPL9, OVOL2, OXTR, P2RX2, P2RX3, P2RX4, P2RY1, P2RY12, P4HA3, PABIR1, PAFAH1B1, PAK2, PALLD, PAN3, PAQR3, PARG, PARK7, PARP10, PARP14, PAWR, PAX2, PAX6, PBK, PCDH15, PCDHB11, PCNA, PCSK5, PDE4B, PDE6D, PDE6G, PDGFD, PDHB, PDIA3, PDIA4, PDP1, PDPK1, PDX1, PEAK3, PER2, PER3, PEX7, PFKFB2, PFKFB4, PHB1, PHF23, PHLPP2, PHOX2B, PIAS3, PICALM, PIK3CG, PIK3R6, PITX2, PKD1, PKD1L1, PKD2, PKN1, PLA1A, PLA2G10, PLA2G1B, PLA2G5, PLD3, PLEKHA2, PLEKHG4, PLK4, PLK5, PLPP6, PLPPR4, PLXNB3, PNOC, POFUT4, POLR2E, POLR3B, PON2, POP4, PPARG, PPIA, PPIAL4A, PPP1R10, PPP1R9B, PPP2CA, PPP2CB, PPP3CB, PPP6R3, PRDM1, PREX1, PRF1, PRKAB1, PRKACA, PRKACB, PRKCA, PRKCG, PRKDC, PRND, PRNP, PRPF8, PRR5L, PSENEN, PSMA3, PSMC2, PSMD10, PSMD12, PSPH, PTCH2, PTEN, PTGER4, PTGFR, PTH1R, PTK7, PTMS, PTPN1, PTPN6, PTPRC, PUF60, PUS1, PUSL1, PVR, PXDN, PYHIN1, QARS1, RAB11FIP4, RAB38, RAB3GAP2, RAB7A, RAB7B, RAB8A, RAB9A, RABGEF1, RAC2, RACGAP1, RANBP2, RAP1B, RARG, RARRES1, RBBP4, RBBP8, RBM4, RBMX, RBMXL1, RBP5, RC3H1, RCHY1, RDH16, RELA, RERG, REST, RGS2, RHBDF2, RHO, RHOA, RHOBTB3, RHOG, RHOH, RHOQ, RNF138, RNF168, RNF186, RNF207, RNF227, RNF34, RNMT, ROBO1, ROCK1, ROCK2, RPGRIP1L, RPL10, RPL22, RPL23, RPL34, RPP25, RPS16, RPS25, RPS27, RPS27A, RPS28, RPS3, RPS6KA3, RPS7, RPTOR, RRAS, RRP7A, RSPH6A, RTL3, RUNDC1, RUVBL1, RYR2, RYR3, S100A10, S100A14, SALL4, SART1, SASH3, SAV1, SCD, SCLT1, SCN3A, SCN8A, SCUBE3, SEMA4G, SEMA7A, SENP6, SERPINF1, SERPINI1, SESN2, SETMAR, SFN, SFTPA1, SFTPD, SGCE, SGPP1, SH3GL2, SHC3, SHISA6, SHROOM1, SHROOM2, SHTN1, SIAH2, SIN3A, SIRT2, SIRT7, SKP2, SLA2, SLC12A5, SLC22A4, SLC23A2, SLC25A46, SLC25A5, SLC27A1, SLC29A3, SLC2A3, SLC35B4, SLC36A2, SLC38A10, SLC38A2, SLC38A8, SLC39A6, SLC45A3, SLC46A3, SLC47A1, SLC4A10, SLC4A11, SLC51B, SLC5A11, SLC6A13, SLC6A2, SLC6A4, SLC7A11, SLC7A13, SLC8A1, SLC8A2, SLC9A1, SLC9B2, SLCO1B3, SLF1, SLF2, SLITRK2, SMAD1, SMAD4, SMARCA4, SMARCC1, SMARCD3, SNAP23, SNAP25, SNCA, SNX17, SNX2, SNX21, SNX4, SOCS5, SORBS2, SORL1, SOX1, SOX9, SP1, SP100, SPACA4, SPAG6, SPC25, SPDEF, SPINK13, SPPL3, SPRED2, SPSB3, SRC, SRCIN1, SREBF1, SRF, SRGAP2, SRPX2, SRR, SRRM4, ST8SIA2, STAC2, STAP1, STAT4, STAT5A, STK11, STK39, STMN1, STOML2, STX12, STX8, STXBP6, SUCLG1, SUFU, SULF1, SULT1A3, SV2C, SYNE1, SYP, SYT4, SYTL3, TACR2, TAF4, TAF6, TAF8, TAGLN2, TANC2, TAOK1, TARDBP, TAX1BP3, TBC1D14, TBC1D23, TBC1D9B, TBK1, TBX21, TCN2, TCTA, TDRD1, TELO2, TENT5D, TERT, TEX261, TFF3, TFPI2, TGFB1, TGFB2, TGM2, TH, THBS1, THOC1, TIAM1, TINAGL1, TJP2, TLE3, TLR4, TLR8, TLR9, TM7SF3, TMED2, TMF1, TMPRSS11A, TMPRSS3, TNFRSF11A, TNFRSF1A, TNFRSF1B, TNNI3, TNRC6B, TOP1, TOP2B, TOX4, TPCN2, TPM2, TPRA1, TPRG1L, TREM2, TREML1, TREX2, TRIM21, TRIM40, TRIM5, TRIM6, TRIM71, TRIM8, TRIO, TRMT61B, TRPM4, TRPV1, TRRAP, TSC1, TSG101, TSPAN12, TTC5, TTLL11, TUBA8, TXNL4A, TYMP, UBA5, UBB, UBE2C, UBR1, UBXN10, UBXN2A, UGGT1, UGT8, ULK1, UNC119, UNC13A, UNC13C, UQCRB, USO1, USP17L2, USP2, USP7, UTP6, VAMP2, VAMP7, VBP1, VEGFA, VEGFD, VHL, VIL1, VIPR2, VPS35, WAS, WNT3A, WNT4, WNT5A, WNT5B, WNT6, WNT7A, WNT9B, XCL1, XIRP1, XRCC5, YEATS4, YWHAG, ZBTB7A, ZBTB7B, ZC3H12A, ZDHHC2, ZDHHC3, ZEB1, ZFP36, ZFP42, ZFY, ZFYVE26, ZKSCAN3, ZMIZ1, ZNF440, ZNF595, ZNF597, ZNF804A, ZNRF3, ZPR1
